Paper: PMC11414384
Gene lists read by software from the paper's tables and supplementary files (Rummagene). Names were converted to human gene symbols, whatever the organism studied; row order is not kept.

Column: ijbsv20p4635s2.xls-Supplement_Data_1-Lipid_metabolism-related_genes
Genes (773): FDXR, ENPP7, FABP4, BDH2, FDX2, AKR1B1, PISD, SLC10A1, SPHK2, HADH, MED13L, OSBPL10, PMVK, FDPS, ACOXL, LIPE, SCD5, PI4K2B, PLA2G4D, SLC44A2, FITM2, PTDSS1, FHL2, OSBP, OSBPL6, PLEKHA5, LYPLA1, RAB14, CEPT1, PLD1, GPX4, MIGA1, SREBF2, EHHADH, PLIN2, OSBPL8, FABP9, CYP2E1, OSBPL2, ALOXE3, GLTP, ACACB, ACSS3, PLIN1, PLEKHA8, HMGCLL1, CD36, DGKI, PLPP2, SPTSSB, PTGR2, PLEKHA1, HSD17B13, MTMR6, PLEKHA6, HSD3B1, RORA, MED9, ARSH, SPTLC2, PIK3R4, OSBPL5, SLC44A4, FDFT1, AHRR, TM7SF2, SLC44A3, CYP4B1, PPARA, SEC24C, CYP4F8, GGT5, PCK1, HMGCL, CEBPB, PNPLA7, MED4, BDH1, NCOA1, SUMF1, MBOAT1, PLA2G2C, MMAA, NFYC, CYP2R1, DPEP2, PTDSS2, MTMR3, CYP19A1, PLA2G4F, CYP11B1, ALOX5, DHRS7B, LPL, LIPI, CPNE6, TSPO, SIN3B, PNPLA5, ACSM3, PNPLA3, ALPI, PLD3, PLA2G4C, LEP, CEBPA, FAR1, ALOX15B, ACHE, GPS2, ACSL5, PLA2G4E, ACP6, ESYT3, PTGES2, PLA2G4A, SGPP1, MED10, CYP7A1, ACOT13, PCCB, SRD5A1, CPT2, TNFAIP8, THEM4, NDUFAB1, KPNB1, PLEKHA3, HACD3, FITM1, STS, SBF2, ARSI, PITPNM3, PRKACG, PCTP, PLA2G5, MED29, SLCO1B3, TBL1XR1, LYPLA2, TSPOAP1, ACBD6, AKR1C3, FABP7, TIPE3, PRXL2B, ACBD7, GPX1, STARD10, ABHD3, MED13, PLIN3, OXCT1, NCOR2, PNPLA6, PPARGC1A, SQLE, PSAP, GDPD5, SLC27A1, PIP5K1C, WNT10B, AGPS, NSDHL, BAAT, UGCG, DPEP3, BCHE, HSD17B14, ACER3, RUFY1, MCEE, DDHD2, SLC44A1, JMJD7-PLA2G4B, ARSJ, ARSD, LSS, NFYA, ACAD11, NCOR1, PTEN, LIPH, SELENOI, ACOT7, THRAP3, ACADVL, CYP27A1, SGPP2, ESYT1, GNPAT, PON3, ZNF467, CAV1, SULT2A1, SRD5A3, ADIPOQ, ACBD5, HACD2, ACOX1, PRKD1, INPP4A, SUMF2, AACS, ECI2, SPTSSA, INPP5F, RGL1, CDK4, HSD11B1, ALAS1, NR1D1, DHCR7, PLAAT2, LBR, AGPAT3, SLC10A2, CSNK2A1, CYP3A4, PLD2, MED8, AKR1C2, SEC23A, ZNF638, SLC25A20, MED20, MTF1, ANGPTL4, MBTPS1, HMGCR, ACOT4, CRLS1, FADS2, SYNJ1, ACER1, CERS5, SMPD1, APOA1, PON1, PTGES, CYP2U1, SMPD2, TIPE2, PLPP3, MED15, THRSP, KLF5, MECR, PLD6, SPTLC3, LRP2, ACOX2, CBR1, MTMR14, GPCPD1, PLPP1, PLEKHA4, GK2, PTGIS, ACOT6, HTD2, PLBD1, PLAAT4, ESYT2, RAB4A, EP300, PLB1, CYP1B1, ELOVL4, HSD3B2, ACSL3, RXRB, TGFB1, AGPAT1, DEGS1, PIP4P1, MED18, CPT1A, ALDH3A2, SLC22A5, STARD3, MED14, PI4KA, ECI1, PLA2G12B, TIAM2, MED22, LPCAT2, MFSD2A, PPP1CB, PTGR1, HEXA, CPT1B, HSD11B2, ASAH1, GPAM, MTMR7, STARD5, PLA2G6, ETNK1, TNF, PLA2G4B, OCRL, GM2A, CH25H, PPM1L, GBA2, CERS1, CYP7B1, ARSB, AGPAT4, ACAD10, SLC2A4, ALDH3B1, HSD17B4, PTGDS, NCOA2, MED27, HMGCS2, CHKB, CDK8, AMACR, PRKACA, AGPAT2, DDHD1, LPIN1, HSD17B7, NUDT19, ACER2, SPTLC1, PIK3R1, PI4K2A, ELOVL1, CRAT, GSTM4, ACSM6, HILPDA, MTMR8, PPP1CA, CYP24A1, GLA, SMPD4, PECR, AHR, THEM5, LPIN2, CERS2, MAPKAPK2, FAR2, PIK3CD, FASN, FIG4, PLA2G2D, ARF3, CYP2C9, PIK3C2G, GLB1, AGT, ACSF3, AGMO, MTMR1, CUBN, STARD3NL, GPD1, GBA1, MMUT, CYP2C19, MOGAT3, ELOVL5, MED1, MBOAT7, PEMT, PIP5K1B, GLB1L, B4GALNT1, CHPT1, ETNPPL, CSNK2A2, MBTPS2, HEXB, CHD9, DEGS2, TMEM86B, MED25, CGA, CYP39A1, ARSL, DGKD, PTPN13, SLC27A3, AWAT1, GDPD3, ELOVL2, LPCAT3, MED24, PTGS1, MED17, SLC44A5, ARV1, CYP2J2, MCAT, DHCR24, CYP46A1, MID1IP1, TECRL, CSNK2B, MIGA2, DGAT2, ACSBG1, MTMR4, GPAT2, CCNC, ACOT2, ABCB11, CYP1A1, CYP11A1, ALOX12B, ESRRA, CROT, ENPP6, PLA2G12A, TECR, PIP4K2C, CERS6, B3GALNT1, INSIG2, MOGAT1, MED26, STARD4, SMARCD3, CYP4F11, RXRA, PITPNM2, ACOT1, CDIPT, HSD17B8, WNT1, ACAT2, DGKZ, STARD6, CYP8B1, PNPLA2, ALDH3B2, TBL1X, VAPB, HPGD, UBE2I, HPGDS, HACD4, HADHA, MVK, EPHX2, ORMDL2, SPHK1, CERS4, CDS1, SREBF1, CYP21A2, ACOX3, PRKAB2, GGPS1, OSBPL3, PRKAA2, NEU2, APOA2, PIK3CA, NEU1, MED19, GALC, MVD, ARSK, SAR1B, FAAH2, CARM1, HSD3B7, PITPNM1, ARSA, FAAH, INPP5E, HAO2, SCP2, ABCC3, MTMR12, PLD4, PLAAT5, PCYT2, GDE1, GGT1, PTGS2, PIK3R2, ELOVL7, CYP27B1, PRKD3, G0S2, PLA2G3, PCCA, UGT8, ARNT2, STAR, HSD17B1, NCOA6, MSMO1, CERS3, CPNE1, LTA4H, PIK3R6, TNFRSF21, AGK, OSBPL1A, FAM120B, PIK3R3, FABP5, HDAC3, MED31, KDSR, LPGAT1, INSIG1, PIK3C2A, CYP1A2, NFYB, MTMR9, TIPE1, MED30, PLAAT1, ACBD4, PLEKHA2, GPD2, DECR1, CYP4F2, HSD17B2, CBR4, ACSL1, PIP4K2B, LTC4S, DGKB, INPPL1, ASAH2, LHB, DGKE, SLCO1B1, PPARD, DPEP1, VDR, PIP5K1A, NR1H3, TGS1, ACOT8, CSNK1G2, DGKH, SACM1L, ACADL, ACSL6, ALOX12, ALB, ABHD5, DECR2, PPT1, PGS1, SCD, PIP4K2A, FA2H, ACSL4, PON2, RAN, ADIRF, NPAS2, MED6, PPP1CC, SLC25A17, OSBPL9, PIK3CB, AKR1C1, SEC24D, PLPP6, GC, MTM1, ORMDL1, ACSBG2, HSD17B12, PRKD2, ETNK2, HMGCS1, VAC14, MED28, ELOVL3, LGMN, CPTP, SGMS2, PRKAG2, PIKFYVE, MGLL, NR2F2, CPNE3, PI4KB, PIK3CG, ABCD1, FABP12, INPP5J, ACOT11, PIAS4, UGT1A9, MORC2, GRHL1, NFKB1, VAPA, MLYCD, CDK19, CYP11B2, MBOAT2, CCND3, MTMR2, PLA2G2F, ARNT, CPNE7, CHKA, PRKACB, ABCA1, ARSF, CYP2C8, FADS1, ABCB4, CDS2, FABP3, SRD5A2, HSD17B3, SLC25A1, HELZ2, SLCO1A2, ADPRM, CHAT, POMC, GPAT4, BMAL1, SC5D, GK, CERK, TPTE2, ARSG, PTGES3, OLAH, ACADM, PEX11A, LCAT, MED12, LPIN3, TRIB3, AKR1C4, EBP, HSD17B11, INPP5K, PIK3C2B, TBXAS1, PHYH, CREBBP, SIN3A, PPARG, CYP51A1, TXNRD1, PNPLA4, ECHS1, ACAA2, FDX1, SP1, SCAP, ELOVL6, AGPAT5, ACOT12, SGPL1, IDI1, CLOCK, MED7, DGKA, ACACA, KLF4, MTMR10, GPD1L, PLA2G1B, PITPNB, CYP4A11, CYP4F22, ACLY, ACADS, AKR1B15, PLAAT3, SMPD3, ACSF2, CIDEC, ACAA1, PNPLA8, SLC27A5, DGAT2L6, AKR1D1, PLA2R1, ACAT1, GPX2, LCLAT1, DGKQ, INPP4B, NCOA3, ANKRD1, PCYT1A, FABP2, NRF1, CYP2D6, ALOX15, CYP4F3, OXCT2, ABCC1, FABP1, PLA2G10, TPTE, HADHB, OSBPL7, PPARGC1B, ABHD4, SUMO2, IDI2, RELA, BMX, SBF1, SGMS1, GDPD1, DGKG, NEU3, STARD7, ALOX5AP, MED21, INPP5D, GLIPR1, LPCAT1, LPCAT4, PTPMT1, PLA2G2A, MOGAT2, PCYT1B, PLA2G15, MED11, CIDEA, RAB5A, ME1, DGAT1, SEC24B, NR1H2, SAMD8, NR1H4, CYP4A22, CTSA, FABP6, EGR2, PIK3C3, CYP17A1, PLA2G2E, PIK3R5, PLA1A, MED23, DBI, ORMDL3, MED16, EBF1, CEBPD, APOA5, HACL1, AWAT2, ACOT9, SLC27A2, CERT1, PHOSPHO1, ARF1, SEC24A, SYNJ2, NEU4, PPT2

Column: ijbsv20p4635s2.xls-Supplement_Data_1-ferroptosis-related_genes
Genes (414): FOXO4, GPAT4, IFNA7, PRKAA1, PTEN, GSK3B, LONP1, ATG16L1, AGPAT3, NF2, MAP3K11, SCD, HILPDA, SNX5, ALOX12B, VCP, IFNA2, SAT1, TIMP1, TGFB1, CD44, NCOA4, ATF2, PARP9, DPP4, SLC3A2, G6PD, ATF4, IFNA13, LCE2C, FADS1, PEDS1, ULK2, FBXW7, ZEB1, BRD7, TMSB4Y, CHMP6, CDO1, AEBP2, PHF21A, ATG13, ACADSB, AIFM2, CD82, GPX4, MAPKAP1, QSOX1, PARP6, ARF6, ATG5, PARK7, SLC39A7, PARP2, NR5A2, ENO3, SIRT1, ALOX12, MTDH, IFNA10, TRIM26, MAPK3, BRD3, NUPR1, MICU1, STK11, MYCN, PPARA, NT5DC2, HSPA5, ASAH2, AQP3, NOX5, USP35, FLT3, SMPD1, FABP4, ATG7, TSC1, KDM6B, KMT2D, ABHD12, DDR2, IFNA16, MAPK8, LAMP2, TRIM46, ATF3, GSTZ1, TRIB2, AMN, VDAC2, TTPA, DAZAP1, CYB5R1, PRKCA, BRD2, RRM2, TNFAIP3, PARP14, LIG3, KLF2, CA9, YTHDC2, LCN2, CYBB, CHMP5, CDCA3, TMSB4X, PTPN6, FZD7, SMAD7, SNX4, EGR1, IREB2, PGRMC1, GJA1, ALOXE3, NOS2, KDM4A, IFNA4, TFAM, PLA2G6, CS, TFR2, NEDD4L, PEX3, RELA, KEAP1, SCP2, BEX1, ACSF2, NOX1, PARP3, SREBF1, ACVR1B, IFNA14, KDM5A, LYRM1, MIB1, MLST8, ACSL4, CIRBP, HELLS, PHKG2, PRDX1, FAR1, CDH1, SOX2, AKR1C2, PEX10, OTUB1, SRSF9, NQO1, SESN2, PPP1R13L, CYP4F8, GOT1, PTPN18, IDH1, GCLC, BCAT2, PGD, GRIA3, COX4I2, SLC7A11, BECN1, AQP5, PANX1, ALDH3A2, MDM4, HDDC3, CDKN2A, TMBIM4, POM121L12, IFNG, IFNA1, ACSL3, NEDD4, ACO1, POR, KLHDC3, RPL8, HIF1A, AKR1C3, ATM, PPARD, SIAH2, ACOT1, PPARG, SLC11A2, PRDX6, PEX6, SLC1A5, IL6, MFN2, PRR5, ATG4D, ATG3, ANO6, ACSL1, CYGB, HMOX1, FTL, PIR, CHP1, PROK2, CCDC6, KDM3B, SELENOI, SIRT6, MAP3K14, MMD, USP7, RARRES2, P4HB, HSF1, GABARAPL1, PANX2, NOX4, DECR1, LPCAT3, ALOX15B, MUC1, RBMS1, KRAS, ABCC5, ENPP2, LPIN1, TERT, SLC16A1, TAFAZZIN, MPC1, TP63, IFNA6, FURIN, TIMM9, EGLN2, CTSB, BAP1, TBK1, GCH1, ATP5MC3, FADS2, PLIN2, PROM2, GSTM1, AKR1C1, CP, CFL1, ALOX15, TYRO3, PARP11, MARCHF5, AKT1S1, DNAJB6, GLRX5, PDSS2, SENP1, CLTRN, EGFR, ZFP36, SREBF2, DLD, CGAS, VDR, BMAL1, INTS2, AQP8, KIF20A, TOR2A, FXN, ECH1, DHODH, PDK4, SIRT3, IFNA5, IFNA8, BRPF1, STING1, SRC, PRKAA2, MDM2, MAPK9, PEX2, FTH1, CDKN1A, CISD3, YY1AP1, YAP1, IFNA21, MTOR, GLS2, PARP16, MAPK1, GABARAPL2, PARP12, PARP15, COPZ1, BACH1, HRAS, FANCD2, CAV1, LGMN, PARP10, SMG9, CHMP1A, TXN, PIK3CA, TF, BRD4, CHAC1, EPAS1, DCAF7, NR4A1, MAP1LC3A, STAT3, ALOX5, FH, HCAR1, TGFBR1, SOCS1, LIFR, ULK1, NOX3, SUV39H1, PIEZO1, AR, RB1, EZH2, NR1D2, MT1G, BRDT, CAMKK2, CISD1, ELOVL5, FGF21, KDM5C, CREB3, IL1B, NFE2L2, CISD2, MIOX, BID, DUOX1, JUN, MS4A15, MGST1, NDRG1, OSBPL9, MAPK14, ISCU, TFAP2A, ADAMTS13, PARP8, SLC38A1, ADAM23, CARS1, EMC2, ELAVL1, IFNA17, RPTOR, PEX12, SLC40A1, WIPI2, SLC39A14, TP53, PARP1, GALNT14, PML, TFRC, CBS, HMGB1, PEBP1, ETV4, MTF1, RICTOR, MTCH1, DPEP1, WIPI1, MLLT1, CDC25A, NFS1, PARP4, CPEB1, TRIM21, ABCC1, GDF15, FNDC5, METTL14, SQSTM1, USP11, IDH2, SNCA, ADIPOQ, PAQR3, IDO1, MIB2, NRAS, FTMT, AHCY, CREB1, TLR4, AGPS, MYB, SIRT2, DUOX2, SLC25A28, WWTR1, MEF2C, NR1D1, CREB5, NCOA3, HSPB1

Column: ijbsv20p4635s2.xls-Supplement_Data_1-GSE148397
Genes (2263): DMRT2, DNAAF8, CDH4, ARRB2, PRKCD, MAP7D1, PCOLCE2, CACNB1, CLMN, SYTL2, TFF1, TFF3, FCHSD1, ITGA3, TSHZ2, CYTH4, SLC35C1, GPR65, SYNPO2, GINS1, MTURN, PLK3, BMERB1, RIMBP3, ZNF835, RBL1, E2F7, CHL1, HPCA, PCNA, CBR4, TMED9, MYB, PTPRM, STAT3, DLG2, LMNB1, LGMN, RDH16, STAP1, FXYD6, LMTK1, PCNX4, ROS1, UGT2B28, CD200, MEF2C, PIP4K2C, SASH1, SLC18A1, WNT10B, ATP7B, MYDGF, KLHL2, MMP10, PTGFR, MITF, ACSBG1, MICA, KLK11, LPCAT4, SEC14L6, ACAD8, ZNF761, B3GALT5, MCM3, RHEBL1, HLA-B, EDEM1, JDP2, WDR17, HHAT, RFLNB, IGFBP2, THBS1, C2, ADM2, MIA2, RAMP2, GLIPR1, PNCK, ALDH1A3, TNFRSF18, GALNT16, CORO2A, CMTM1, ITGA7, VPS26B, SIRT4, CMBL, CD6, CFAP57, CHTF18, SMC2, CNIH3, MKRN2OS, SRMS, AQP7, FYN, LRRC36, ECEL1, SLC16A14, DNAJC15, LYPD1, CERK, RASL10A, ALPL, CRISP1, NDC80, SIRPA, USH1C, FSTL4, ADA, NEK11, SLC45A2, SMS, EXOSC5, C9orf152, TMEM204, SERINC2, SPOCK2, ASPNAT, TSPAN7, CCDC85A, CDKN2A, SLC38A11, DTX1, NGB, CMPK2, TMEM171, ZNF658, DCST2, KLRG1, PLPPR3, OTOGL, APOBEC3A, RBM24, BRIP1, POLR1B, PIERCE2, FBLN7, SRCIN1, SMTNL2, SLC1A2, IQGAP3, FAS, TNC, UGT2B15, ASF1B, TOB1, WASHC2C, NEURL1, SIX3, TRPT1, SH2D3C, PPFIA3, ACOT9, MAPK6, TVP23B, WBP1L, SLC22A4, S100A6, PNP, ENHO, ALKBH2, ARHGAP22, TRIB1, CORO1B, PHOSPHO1, DHCR24, CA4, SLC43A3, VSIG10L, LMNTD1, TMEM125, NOTUM, LRRN2, NCAM2, PRTFDC1, RDH10, CORO2B, TSPOAP1, WDR97, MAK, GMPPB, PDE6A, ZNF536, TRIM46, G0S2, F3, SREBF1, EIF2AK3, NKX6-1, PI15, RASAL2, SSR3, LOXL4, GNMT, DNAJB5, UBE2QL1, RHBDL1, ZNF385C, SMAGP, UPK3A, LIPG, HTRA4, RCN3, LRRC7, CYP1A1, LRRC20, HPCAL4, LAT2, C22orf23, BCL2, MORN3, COLGALT1, RHOJ, CREB3L2, GRID1, SPC25, FOXF2, RGS4, H2AC6, RBP4, SLC27A2, VPS9D1, NES, CBX2, HEPACAM2, NBL1, TMEFF2, KIRREL1, NUSAP1, CDKN1A, CCNE2, RIBC2, SLC45A1, RLN2, ROPN1, CD226, HOXD13, VWA5B1, MBOAT1, KNTC1, HES2, HRC, MXI1, SFTPA1, BEND3, CDK4, NUDT17, CIB1, OSGIN1, WIF1, CAPRIN2, ZBTB46, ALOXE3, TIPIN, HSPA4L, PSORS1C1, MCOLN3, STK39, SI, ATP10A, EPHA10, WHRN, MLNR, ABAT, PDK1, ACTL8, LRP2BP, GC, NRXN2, HCAR3, TBXAS1, ETS2, DNAJC10, XKR5, SGK1, ENPP1, EXOSC2, SPRY4, SCEL, RFPL3, MCMDC2, PCTP, RAPGEF3, MCTP1, IL22RA2, BEX1, NRROS, ARMCX4, CD109, FAM135A, CEP72, CASD1, EFNB2, DYNC1I1, ST6GAL1, FGF7, LDLR, POF1B, HELLS, CCDC186, ATAD5, IL7, PRR5L, RFC4, SMAD1, MATN2, CASP4, FBN3, AHNAK2, TMCC3, ADGRB1, MYZAP, CPA6, TAL1, BCHE, KIF11, RELT, NTN3, KAT2A, ENO3, GRK5, ADAMTS12, SUPT3H, ROPN1L, PRSS22, ENTREP2, MFSD6, GXYLT2, STC2, SLC18B1, SLC6A20, FAM3D, AGR3, BCL11A, NQO1, NEFM, SNTG2, WIPI1, SCNN1A, OSTM1, KCNH1, CPLX1, NEK10, HLA-DPA1, GLRA3, CTAGE1, CA11, NR1D2, GAS2, CCDC9B, NTM, APOL3, CFAP96, ATF5, THSD1, ADD2, FER1L6, KCNK6, ORAI3, IDI1, EGF, NCAPG, ACOX1, SYT2, LAMP5, ARHGAP9, RFC3, PRSS3, ALDH3B1, NOTCH1, HCAR2, SLC26A4, OAS1, FDXR, AGTR1, TUBA3E, CDC14C, RIMBP3C, SIDT2, GPR27, IGFBP5, CAMK2D, TVP23C, SH3GL3, JADE1, CDC42EP2, DDC, NOVA2, FZD5, CPEB3, PER1, CELF5, PRTG, DNMT3B, CAND2, DCLK1, GDF7, HES1, SLC17A4, KCNN3, RNF217, FKBP7, RABEP2, RFPL2, AGT, PPFIA2, ITGA2B, ZNF611, CHST9, MICAL1, NR0B1, PANO1, FOS, FAM171A2, PCLAF, SOCS2, SLC41A2, PAX8, XRCC3, CCNH, LGI2, CST4, RASSF4, STX5, ADAM11, THYN1, PHF1, MAN1A1, RAMP1, PDE8B, HM13, COPG1, GNGT2, PRLR, MOK, LRRC46, CTSK, SLC22A5, SKP2, GOLPH3, ABCA5, ANKRD13B, PLPP6, NLN, UGT2B17, CSRNP3, RAPGEF4, ULBP1, BBC3, CDYL2, ADAM12, PXDC1, IL17RD, DMBX1, SELENOS, TMEM272, FGF2, TMEM107, KIF15, DUSP2, TSNARE1, BCL3, CSGALNACT1, SLIT1, FMN1, OBSCN, CCDC169, GOLGB1, RHOU, PLD5, KSR2, NBEAL2, EGR1, ELFN2, SLC27A3, CDCA5, GINS4, PPIC, EVC, ABCC3, ZNF385B, RHOBTB3, NUDT1, SLC18A2, EMILIN3, KLF9, DDX60, SFR1, H3C6, MAPRE2, RASL11A, MMEL1, SOX13, RABAC1, WEE1, ERFE, PELI2, PRR16, DACH1, HSFY2, PLSCR1, OXCT1, ARF4, C1QTNF1, ADAM22, OXTR, KHK, RXFP3, PSMG4, MOGAT2, SCN5A, FXYD3, SOX30, CLMP, ST8SIA2, SEC14L5, PRDM1, ERVH48-1, RDH12, ACOXL, DMRTA1, HBA1, VSTM4, SEC24A, RNF112, UAP1, ANGPT2, TMEM131L, TMEM176B, ZRANB3, NMB, HOXC9, NCOA7, FAM184B, STING1, IQUB, ODAD2, NOS1, CDCA7, KRT73, TMPRSS2, CENPV, AGXT, GLI3, PLK2, H2BC18, FAM135B, ELFN1, CRABP1, HERPUD1, SLC38A4, C15orf62, MCM2, MYL12A, TEAD4, OAF, SNX25, ARFGAP3, KAT2B, GNG4, SEC24C, DBP, ABHD14B, TMEM79, PLA2G2A, CA13, BCAR3, HMGB2, CENPF, TAFA5, COL12A1, MTHFR, KITLG, FCHO1, IER5, COXFA4L3, SOX11, DLX3, RAD54L, TBC1D2, GPR137, GALNT14, MEGF10, NEK5, LRFN1, ELAVL2, RTN4RL2, ADAM33, AJUBA, ARG2, RFLNA, PNMA6A, CES5A, AHNAK, CIP2A, SKA3, THBD, TMSB15B, EFCAB13, ADGRG2, CCDC141, SPECC1, ANKRD18B, MLXIPL, ZNF765, KRT18, SH3GL2, PLCB2, UTS2B, ABCC4, ALDH1B1, TAX1BP1, CNTNAP1, SEZ6, TESC, LAMC1, NDRG1, NNMT, TMEM41B, LIAS, TMEM178A, CDH17, GRM4, PGR, SYT9, SLC16A6, KISS1R, LRIG1, PODXL, SLC6A14, SAR1B, FBXL22, FAM13C, SNAI2, AZGP1, ASIC1, NPR1, BEND4, GSTO2, SULT4A1, ZFP36L1, CABP7, IDH1, BTN3A2, DDX11, HAO1, IL1R1, MCM10, IGFBP4, KCTD3, CHP1, PACSIN2, PRICKLE1, MYBBP1A, B3GALT2, AMTN, ZNF541, CCDC150, KLHDC8A, SLC26A2, LRRIQ3, CDON, WWOX, PRKAR2A, P2RY1, MAP7D3, FLT4, GPR149, INPP1, CEP152, CYBRD1, DOCK11, TSEN2, SLC17A5, AQP12B, GPM6B, HBA2, RAD51, PCDH19, SESN3, RSAD2, PRKCH, CYP4F3, GPC6, SVOP, EPHA4, ANP32E, BCL2L2, TBC1D16, ADAM19, KLC2, PAK5, ZDHHC9, NCAPD3, BUB1B, STK32A, BRME1, PARP8, PRRG4, GORASP1, NOVA1, GLDC, SLC9B2, NKAIN1, TAGLN2, IRAK3, SERPINA3, HLA-G, SLC4A10, DSCC1, RHBDF1, BHLHA15, ESRRG, ANXA13, APPBP2, AMER1, GPR108, PALD1, APOBEC3B, WNT4, KIF18B, NEIL3, SPINK2, IL20RA, IRF8, OSR2, NLGN1, RHD, ACKR3, ZNF660, EFHD2, SH2D5, PCSK5, CNTN2, TMED5, ATP1A1, AK5, NEXN, GARNL3, INSIG1, RASL11B, ARMC12, DACT1, RAPGEFL1, SOX1, PHLDB3, SLAMF9, LRRCC1, NCS1, IQCK, TMC6, PRKCA, SVEP1, DSEL, OCEL1, KDELR3, CAD, RASL10B, DPYD, TMEM45B, PFKFB2, SLC9A3, C1orf210, NPM2, DZIP1L, HTR6, GRIK2, POLG2, BRINP1, NEFH, DIO2, MARVELD3, PLA2G7, SGCB, COL9A1, SPDEF, ACTN2, PLPPR4, PMM1, MATK, DPP3, CADM1, GAS7, MCAM, CTXND1, FRK, CCDC177, ODAM, SAMD5, HID1, PHACTR1, HEG1, MREG, CDKL2, METTL1, TRIM38, PNKD, SRPX, CNTN4, SLC3A1, TSPAN13, ERN1, KCNQ1, DMKN, MID1, PPL, BASP1, ATG16L2, GFPT1, ROPN1B, GHRHR, SHROOM2, C8orf34, DTX2, PDLIM4, BEX2, KCNG3, FGFR1, TSPAN8, SLC26A1, MAPK11, TTLL6, PGAP1, CFAP300, ZNF367, ZBTB7B, AHCYL2, GASK1A, PRICKLE3, FAM171B, P2RX2, SMOC2, LOXL2, B3GALT4, FMO5, KLK15, GNE, KCP, WDR12, NPY, ETV6, CFAP53, RAP1GAP, PPP2R5B, PJA2, RHAG, UBE2J1, SMIM10L2A, TNFRSF13C, WSCD1, ATP2B2, PMAIP1, TMEM121B, FNDC5, ESPL1, ENO2, ZCCHC18, TLR7, CD44, TMEM31, UHRF1, SLC10A4, LRRC3, CD8B, IL17RA, ESCO2, C2CD2L, PKNOX2, FRMPD3, MBLAC2, EGFLAM, ADAM2, CYP26A1, AP1G2, CDH26, GJB6, SPATA6L, RBM20, ACSS3, TMEM236, LTBP1, RAPH1, DGAT2, SLC7A4, FTCDNL1, DBI, ASRGL1, MUC20, CAPN14, H2BC21, FBXO4, RAB31, DOCK8, PALM2AKAP2, FRAS1, ABCG1, FKBP2, PLAUR, TP53I3, PCP4, PDCD4, DNAH5, ENC1, LNX1, HKDC1, ANXA2R, SPRN, SYT5, SCRT1, PCDH1, TRAM1, TG, PBX4, WDHD1, TBPL1, SLC4A4, KCNH4, NECTIN2, MCM4, GPCPD1, KCNJ12, ITSN2, HLA-DMA, TXNDC11, AKR1C2, DCXR, SH3BP1, SLC22A23, MET, C22orf42, ANKRD65, NEBL, SEMA6B, SLC25A45, STARD9, AKR7A3, NAV1, ZNF296, SAMD14, STON2, ALDH1L1, KCNS2, HLA-DRB1, RELN, GATA3, APELA, RASSF2, SLC38A3, ERO1B, MRM1, AGFG2, TRPM3, GINS2, KCNAB2, DOCK4, NOD1, TUB, SFTPD, TSPAN2, SLC33A1, GDAP1L1, PTGS1, SNX10, CLIC5, FRRS1L, GABRR2, MYH11, RBM47, EMX1, ORC1, POU5F1, TP73, NDFIP2, SLC41A1, TAL2, SERTAD3, SEC11C, DPF1, RNASET2, LPL, FBLN1, NRGN, DDR2, SLC47A1, IRAK1BP1, NEIL1, DMC1, DHFR, SEC14L2, ZNF600, ELK3, LRRTM4, F8, EXPH5, ARL10, ASTN1, USP2, COLEC12, KIAA0513, SLC2A14, TRANK1, RAB43, C9orf40, QPRT, PRR15L, MGME1, GIMAP2, MAD2L1, ZSCAN5B, GIPC3, DTL, GPR12, GABRA5, SMARCD3, SLC24A3, NSG1, B3GNT9, PLCD1, EMID1, TNFAIP3, PPP1CB, TREX2, OSCP1, ATG4A, B3GAT2, TSPAN18, FLRT3, APBA2, ERBIN, NLRP11, RHBDF2, GPR156, TRNP1, LAMB2, HLA-DRB5, TSPYL2, KCNK15, SLC2A9, COL6A3, LIPT1, RDX, OAS3, CPNE7, KCTD12, LRRC4C, COPB2, PTPRE, PGC, SLC16A10, NOD2, PDXDC1, CES4A, WDR62, HOMER2, BTBD3, MYO1G, CAMKK1, TPH1, ADAM7, ZIC2, ATP2B4, ACP2, HPGD, CYBC1, TPD52, CFAP61, ARHGAP31, CDH23, ATP2A1, SLC6A11, HK1, MTAP, LRP2, DIPK1A, APOH, BZW2, ACSM1, CSRNP1, SMIM14, TAS2R31, FBXO32, FIBCD1, CEP68, ADCY10, WDR93, ITGA11, ZNF563, DNPH1, CD55, SOX9, TONSL, TRIP13, CDH24, SLC15A2, C16orf54, ZSWIM8, POFUT3, GPAT3, AURKB, IFIT3, RNASE4, ADAMTSL3, PPP1R3F, GOLGA5, SMAP1, RRBP1, LOC102724197, HFM1, ABHD3, SPDYE16, AKAP3, HS3ST4, CDC14A, CTSV, ASPH, SYT12, FA2H, ADAT2, POLQ, NRXN1, CAP2, MT3, PRRG2, CA8, PFAS, PIK3AP1, LRRC10B, BMP7, KRT72, TRIM9, CANT1, CHKA, ZNF853, DNAJC28, ASIC3, IL12RB2, TAC1, CITED1, ALPK2, FAM184A, FGL1, CLMB, LYN, SMIM10L2B, NCR3LG1, SERPINF2, PXN, TNFRSF21, HABP2, SLC31A2, RHBDL3, CHRNB1, CTHRC1, FBLN2, SDK1, NANS, AARSD1, LGALS3, CPEB2, MAF, NEMP1, COL9A2, BMAL2, MBOAT2, TRIM49, TXNRD3, SH3TC1, CNGA1, PPM1H, PPM1E, NEU4, TLCD2, GPR88, SLC5A1, SHISAL1, CYP2U1, GLP2R, RYR3, LRRC73, WASHC3, SNAI1, STYK1, SLC25A35, ZFP36, ARHGEF40, ADORA1, IKZF1, CRACR2A, GPRC5D, CALHM2, HRCT1, SDC2, AKR1C3, IKZF3, DNA2, NUDT18, SAT1, FSD1, OPRK1, TIGD4, EPHA8, RGS7, UGT2B7, CDT1, CCDC160, PTGER2, POLD4, CARMIL3, SHLD1, FABP5, ANKRD42, SLC25A19, POLR1G, MEST, PDE4A, CDK1, MTHFD1, INHBA, NRM, PPP1R15A, REG4, TESK1, ZDHHC1, MAPK4, KCNK5, CAPZB, MTMR9, H2BC5, WNT8B, EAF2, FAM177A1, WNT2, ITGA9, RASGEF1C, PLEKHH1, ITLN2, LRRC4, TNNC1, MYRF, PLA2G4E, FAM131B, SYT3, ZBTB7C, HS6ST2, RMC1, LGALS3BP, PLEKHG7, KHDRBS3, GAREM2, HLA-DPB1, JPH3, MMP24, POU4F1, CCDC159, RNF103, MYO16, ATG9B, RND3, KLK3, TGM3, HFE, PLPP5, DUSP9, LRCH1, RBPMS, SPC24, GLB1L3, KCTD1, MTR, CEMIP, CTSF, ARNT2, PLEKHG5, EXOC6, NUAK1, MERTK, MGAT3, GGT1, MISP, UNG, PRIM1, ST6GAL2, NEMP2, MME, SIRPB1, DGLUCY, RCOR2, TICRR, P2RX7, CST3, ZNF578, PRR18, GALNT17, IQCE, AKR1C1, PLAAT4, OSBPL1A, RMI2, IDH3A, KRT15, ANO1, USO1, TMEM87B, TMEM163, ZYG11A, CYP2W1, MTCL1, GRIA2, FAM111B, SLC22A1, ERMP1, SLC2A5, AP1B1, STXBP6, CIART, CRYAB, LIG1, POU2AF2, LIX1, RAP2B, ADAM9, RASGRP2, UCP2, FREM1, SH3TC2, JAK2, ARSH, SLC30A10, STMN1, BDH2, RFC5, RAD51AP1, DCAF4, MAML2, DNER, PLEKHH2, USP53, FICD, KAZALD1, EPS8L1, LIAT1, CNTFR, LIFR, PICK1, FBXO43, GALK2, FKBP5, ALB, TYMS, H4C16, PLTP, SMKR1, DUT, PEX10, IGSF21, TMEM158, CCDC80, ACSL3, SLC61A1, FADS2, EME1, PIANP, RNF212, UGT2B11, TMEM217, CAMSAP3, TTN, AHRR, NLRC5, ZFP36L2, ROGDI, ZGRF1, PAK6, CSPG5, AUNIP, NPTXR, EPHB6, LITAF, PGAP6, FANCB, PIDD1, ADAMTS17, KANSL1L, AKR1D1, AMZ1, CPM, PDIA5, DNAJB9, SIPA1L2, ZNF239, KCTD16, AMIGO2, SOS2, ACADL, EFNA4, MDN1, CACHD1, OPN3, ZNF667, AMN, RHOC, TBX15, SLC60A1, OTUD7B, H2AC14, TP53INP2, TMEM268, TRIM62, PDLIM3, TNS1, NXPH2, HMOX1, GPR85, PLK4, RENBP, HMG20B, PLEKHA6, CACNA2D1, ANXA1, BMX, NPM3, COL18A1, MYH15, TK2, GOLGA4, GLS2, ZNF883, KCNQ4, CCDC87, LRRC23, MSMB, TAF4B, HTR3A, LOXL3, MBNL3, MND1, ANTXR1, CRNKL1, PLEKHG1, MMS22L, LAMC2, RFPL1, POU3F3, TRIM49D1, HTRA1, CABCOCO1, GMPPA, LTBP2, NLE1, SLC68A1, JAG2, CRB3, SOBP, GRHL1, GALNT6, BCL2L1, SERTAD1, FBN1, LRRFIP2, GPR173, HGF, KLK12, PYGL, IGSF23, DDX25, CDH7, CKLF, STK32B, ADISSP, STRN, APOL4, RAB4B, GMNN, TRIM63, FRY, CREB3L4, ELL2, MON1B, IFT140, HCAR1, ANKRD30B, CHRM1, IGFBP3, NECAB2, C4orf46, FSIP2, ZWINT, IL17D, ABHD1, HOXA1, MYORG, RTN4RL1, ALX4, FOXJ1, NABP1, SURF4, EFCC1, VAT1L, IKZF2, GADD45G, KCNH6, CEACAM20, MICB, HMGXB3, RETREG1, ATP1A3, RASSF10, AEBP1, CCNE1, PALMD, SLC2A3, STK17B, TSC22D1, STXBP5L, TEX35, PHLDA2, REEP1, POU5F1B, TGM2, KCNJ18, ZNF701, CC2D2B, KLK4, ERAP2, SOHLH2, B4GALNT4, ADAMTSL1, NUDT22, POGLUT2, TENT5A, SLC7A14, PLEKHD1, ABCG2, PADI2, ATOSB, AR, CDHR3, ANXA2, MMP2, CYSTM1, FAM163B, SWT1, TLE2, XRCC2, CENPK, MAPK10, DAP, FREM2, HBEGF, YIPF3, DNAH12, ZNF695, H1-0, SLC2A4, CDH10, FANCA, TEP1, CALN1, RRAS, POLR1E, PNMA8A, KIR3DL1, TUBA3C, AKR1B1, KCNC1, CDK18, HROB, CASTOR2, CAMKV, FBXW10, IGDCC3, CENPM, CHEK1, DDN, PHLDA3, CD53, H4C8, MESP1, POLD1, KCNA2, STARD4, SACS, TMEM63A, PPP1R1A, SIX2, MMP28, ARL4D, NUFIP1, TMEM210, OSBPL8, PAX1, RSPO4, FLT3, LUZP2, HLA-DMB, TMEM117, ITM2A, TMEM151B, PREX2, VWCE, CPEB1, RECQL4, KLHL3, P4HA2, RRM2, UNC5C, ADORA2B, SEC61G, HUNK, JAKMIP1, SNAP23, APCDD1, CYP4B1, LRIG3, IL1RAPL1, SLC25A20, KCNQ3, TFPI, CDKN1C, SUSD5, PLAT, TTBK1, ASZ1, PLCXD3, FOXB2, CD8B2, ITGB3BP, TOP1MT, UMAD1, EMP1, DOCK3, GPRIN3, ST18, SLC35F2, P4HA3, SBSPON, ERRFI1, CCDC57, GGTLC2, COL14A1, ELAVL4, SCARA3, MOAP1, RBBP9, EVI5, PPARGC1A, TDRD7, POLR2M, YPEL1, MAFF, SLC25A42, NEK3, CACNB4, PHAF1, FAM216A, SERPINA7, KDM7A, RHPN2, CRISPLD1, RIMS4, ESYT3, HGD, SOD3, SLC4A8, CERS1, FJX1, P3H3, H1-4, MAPRE3, PIK3IP1, ZNF488, CNRIP1, UGT2B10, PPP2CB, SYT6, CFAP210, FGD4, SWSAP1, GRIN3A, CLDN8, GCC2, FANCG, GADD45B, CRACD, EPSTI1, LRRTM3, PRKAR1B, LCK, MPP2, KCNH8, LAMA3, MYOZ1, ADGRD1, GOLGA2, C5orf34, RAB3IL1, PDE1B, SYVN1, CRYBG2, SLA2, TRIM2, BGN, ZCCHC24, PLP1, TUT7, HMGCS2, AMACR, MYBPC1, SH2D2A, FGD1, E2F8, SV2C, ST7, SMIM47, FARSB, ADAMTS3, RBP1, BBS12, HS3ST3B1, FAM43B, H2AC13, RNF152, WWC1, BAIAP2, GEMIN5, LRRN1, PEG10, TIPARP, OTOP3, SERP2, AKAP5, C1orf87, TXNRD2, SGSM1, CLXN, FKBP1B, SCLY, OSTF1, ARHGEF17, SEC24D, BLM, NR1D1, CST1, FZD1, FGD3, OSBPL6, MYO7B, AMT, DNASE1L2, HLA-E, DGKG, FXYD5, AFG2A, STK33, ANGPT4, CENPP, EYA1, CKB, COL6A1, FNDC10, B4GALT1, SPAG4, LAMC3, LAMB4, WNK4, KCNJ3, TIMP4, CDC45, MMP11, NUCB2, FBN2, DLGAP1, NAV3, FERMT1, ADD3, UTP25, NUDT8, FASN, ITGB2, ANKRD37, SERPINI1, KIAA0232, PRMT2IP, SCN4B, MNS1, UBTD1, HHIPL1, CREG2, OLFM1, IL27RA, HS6ST1, PYGO1, TECPR1, LIF, MRAP2, FBXW10B, DOC2A, PNPLA8, ARC, GCOM1, ADAM23, DDIT4, DHRS2, FBL, IGDCC4, CYP4F12, ADCY7, SMO, AKR1C4, TPM2, BARD1, TCAF2, GJB1, MYC, BAALC, DNAJC3, COTL1, PSAT1, UGT8, KLF4, POU6F1, UGT2B4, ENTPD2, ACP4, LRRC75B, SLC39A7, TRAF3IP2, DPY19L2, PDIA2, PCP4L1, TNFSF13, SLC37A2, ADGRA2, INSYN2B, TMEM132A, SPINK8, NAP1L3, SCRG1, ANO4, ELOVL7, CEBPD, LINGO1, BRCA1, PRIMA1, ST8SIA6, MLPH, PDE6B, LMO7, TSPAN5, CDC14B, LIG4, AGR2, GRIP2, SPAG11A, ERP27, UPB1, DOCK10, ZNF114, ARHGAP20, ETV4, GGH, ATOH1, MAP3K19, CFAP20DC, ARPC3, CCKBR, B2M, RHOBTB1, SCNN1D, ACTA2, RERG, SPEG, SHH, RAVER2, TRADD, SH3RF2, ANXA5, TCEAL5, FZD10, COL2A1, MX1, TCAF1, GDF6, PITPNM2, SFTPA2, EPHA5, PLCH1, TTK, SGK3, AARD, HESX1, FANCD2, P4HB, HSD17B6, EPHA7, DYTN, DGKI, LDLRAD3, MYH9, CHAC2, H2AX, CCDC85B, MECOM, SERHL2, NAV2, KIF5A, B3GNT2, CST2, CRIP2, KRT19, FN1, FMNL3, USP33, RLN1, SYCE2, EFCAB12, EML6, TMEM63C, SALL2, BBOF1, SHKBP1, CAPS, MAST1, ZNF217, CCDC183, RAB3D, STEAP4, CLYBL, CDKN2B, CYP4F11, PKIB, TTYH2, IGSF9B, HCLS1, MAP3K15, ARHGAP26, NTN4, ATOSA, ODC1, PNMA3, SYDE1, CXCL10, LYPD6B, CDHR1, METTL8, FBXL7, ULBP3, AFMID, TTR, CHEK2, ARSA, FBLN5, GDF11, HLF, ZCCHC12, OVGP1, GGTLC3, EFEMP1, PRPS2, STUM, SEC14L1, DNAH7, LSAMP, SYK, RASGRP3, TP53, VARS2, FOXO1, BMP2, NLGN4X, CD38, SATB1, UNC93B1, ADAMTS9, RIMBP3B, CITED2, ADTRP, GABRD, CEACAM1, ADGRG6, YIPF1, SALL4, IL10RB, NRIP3, SLC67A1, NMT2, NR4A2, GSDMA, ARHGEF37, TCP11L2, LANCL3, TINAGL1, TAF13, CENPH, FHL1, CGREF1, OAZ3, SMC1B, SDC3, DRC9, FFAR4, SULT1B1, KCNK17, RCCD1, RUSC1, EBF3, CCNA2, NPY2R, EVX1, CD63, OLAH, DGKA, NT5M, ERG, EGLN3, GJC1, AFP, FAT3, BNC2, PPP2R3B, ROM1, SPAG11B, RARG, TLDC2, GNB3, CXADR, BRCA2, NUDT6, ENTPD7, IGF1R, PJVK, TRPM6, TRIB2, SCD, RIN3, SLC29A1, NHERF2, PGM5, SHB, KCNMB2, PWWP3B, EIF4E3, CHML, CAVIN1, TTF2, SPATA31H1, AFF3, DRC3, PLA2R1, F2RL1, BMP6, MFAP3L, CDCA7L, JAM3, ANKRD40CL, TRIM16, MYOF, ZNF827, SLC2A10, PLCL2, PLEKHN1, CLN6, KRT8, REEP2, OR51E1, POLR3G, EXO1, ST6GALNAC4, GET4, ADCY2, ADARB2, CDC42EP1, SCN3A, DUSP19, DIAPH3, ELF1, ARID5A, CHRNA2, ENTREP1, GLIS3, NKD1, AADAT, TMEM92, AK8, COL26A1, MYO18B, NAALAD2, MAN2B2, SAXO2, JHY, RASGRF1, TMEM200A, ANGPTL3, PLEKHO2, SMAD3, PBK, ST6GALNAC1, MFAP2, MYBL2, GAS2L1, ADAMTSL2, ADCY3, ZNF750, BKGD, ANKRD22, NTN5, TRIM49D2, ELN, DISP2, BMPR1B, CCDC83, ZFP92, ARPC1B, HIP1R, FMOD, EEIG2, TJP3, RADIL, DLGAP2, KLF11, SYNC, IZUMO4, SKIL, TPBGL, SNAP91, SLC16A9, UBASH3B, NYNRIN, SEMA3C, WDR37, KLK2, PAK1, COL5A2, NSDHL, HDAC9, WIPF1, HOPX, GPM6A, MED12L, MGP, MEIS1, TGFBI, NRG2, ITPR3, AIDA, KCNMA1, ORM2, FOLH1, BEND5, TOX, EML1, FAM107A, S100P, PRAG1, SLC26A3, LHX6, SIDT1, NDC1, APH1B, CORO1A, BMP8B, CHIA, FCGR2A, BCL2L14, TMEM52, TERT, MGAT5B, MYO1B, CDCA4, TBX6, MIEN1, CFAP251, GFI1, PRKD2, THNSL1, COQ10B, TEDC1, WNT5A, SPOCK1, SEMA3E, DTX4, CA5B, GNG2, TUBA3D, PRRT4, APOC1, CD83, TCTN2, ADH1B, TRIM49C, A1CF, POPDC1, XYLB, CMTM3, GABARAPL1, TRIM5, FAM171A1, SEC61B, TNFRSF25, CPS1, ELMO1, MAB21L3, RORB, SLC45A3, TEX15, TFAP4, CIMIP2C, DUSP18, ALOX5, LUM, POU2AF3, PAPLN, CFAP184, HBQ1, SLC16A13, GUCY1A2, FSCN1, ADGRF5, GLI2, E2F2, FLNA, EPOP, ZNF467, ORM1, PDE1A, POLA2, OLFM2, COG3, SCGB1D2, ZBTB47, KIF13B, NAT1, NFKBIA, KLRG2, HLA-C, PIAS1, PMEL, AKT1S1, RDM1, GPX8, ZNF391, HIPK2, ZIC5, LDLRAD4, EDA, CRISP3, CD28, TIMP2, SPOCK3, GGTLC1, PCCA, CMSS1, HSD17B8, NRSN1, SEMA3G, FAM229B, NR4A3, VRK3, CRTAM
